Source: Rummagene, which extracts columns of genes from supplementary tables. Genes are given as human symbols even where the study used another organism, and not in the table's order.

Genes (19): CSTF2, CSTF2T, ELAVL1, EWSR1, FUS, HNRNPA1, HNRNPA2B1, HNRNPC, HNRNPF, HNRNPH1, HNRNPM, HNRNPU, QKI, RBFOX2, RBM4, RBPMS, SF1, TIA1, TIAL1
Column: 12864_2015_1273_MOESM2_ESM.xlsx-Sheet1-splicing_factor

Genes (33): ALKBH5, CAPRIN1, CPSF1, CPSF2, CPSF3, CPSF4, CPSF6, CPSF7, EIF4A3, FBL, FIP1L1, FMR1, FXR1, FXR2, IGF2BP1, IGF2BP2, IGF2BP3, MOV10, NCBP3, NOP56, NOP58, NUDT21, PTBP1, PTBP2, PUM2, RTCB, TAF15, TARDBP, TNRC6A, TNRC6B, TNRC6C, YTHDF2, ZC3H7B
Column: 12864_2015_1273_MOESM2_ESM.xlsx-Sheet1-3_UTR_polyA_binding

Genes (7): AGO1, AGO2, AGO3, AGO4, DGCR8, LIN28A, LIN28B
Column: 12864_2015_1273_MOESM2_ESM.xlsx-Sheet1-miRNA_binding

Genes (16): CELF1, CELF4, ELAVL1, MBNL1, MBNL2, NOVA2, RBFOX1, RBFOX2, RBFOX3, RBM3, SRSF1, SRSF2, SRSF3, SRSF4, TRA2B, U2AF2
Column: 12864_2015_1273_MOESM2_ESM.xlsx-Sheet1-splicing_factor_1

Genes (7): CIRBP, FMR1, FUS, PTBP1, TAF15, TARDBP, UPF1
Column: 12864_2015_1273_MOESM2_ESM.xlsx-Sheet1-3_UTR_polyA_binding_1

Genes (7): GBP2, NAB2, NRDC, NXF1, PABPC1, THOC2, USP6
Column: 12864_2015_1273_MOESM2_ESM.xlsx-Sheet1-3_UTR_polyA_binding_3

Genes (6): EPHB3, LSM1, POLR2B, SKIC2, TRIM24, XRN1
Column: 12864_2015_1273_MOESM2_ESM.xlsx-Sheet1-others_3

Genes (60): AGO1, AGO2, AGO3, AGO4, ALKBH5, CAPRIN1, CPSF1, CPSF2, CPSF3, CPSF4, CPSF6, CPSF7, CSTF2, CSTF2T, DGCR8, EIF4A3, ELAVL1, EPAS1, EWSR1, EZH2, FBL, FIP1L1, FMR1, FUS, FXR1, FXR2, HNRNPA1, HNRNPA2B1, HNRNPC, HNRNPF, HNRNPH1, HNRNPM, HNRNPU, IGF2BP1, IGF2BP2, IGF2BP3, LIN28A, LIN28B, MOV10, NCBP3, NOP56, NOP58, NUDT21, PUM2, QKI, RBFOX2, RBM4, RBPMS, RTCB, SF1, SRSF1, TAF15, TARDBP, TIA1, TIAL1, TNRC6A, TNRC6B, TNRC6C, YTHDF2, ZC3H7B
Column: 12864_2015_1273_MOESM1_ESM.xlsx-human-factor_name; 12864_2015_1273_MOESM1_ESM.xlsx-human-species_factor_name

Genes (26): AGO2, CELF1, CELF4, CIRBP, ELAVL1, EZH2, FMR1, FUS, LIN28A, MBNL1, MBNL2, NOVA2, PTBP1, RBFOX1, RBFOX2, RBFOX3, RBM3, SRSF1, SRSF2, SRSF3, SRSF4, TAF15, TARDBP, TRA2B, U2AF2, UPF1
Column: 12864_2015_1273_MOESM1_ESM.xlsx-mouse-factor_name

Genes (13): EPHB3, GBP2, LSM1, NAB2, NRDC, NXF1, PABPC1, POLR2B, SKIC2, THOC2, TRIM24, USP6, XRN1
Column: 12864_2015_1273_MOESM1_ESM.xlsx-yeast-factor_name; 12864_2015_1273_MOESM1_ESM.xlsx-yeast-species_factor_name

Paper: PMC4326514
